Paper: PMC9355243
Source: Rummagene, which extracts columns of genes from supplementary tables. Genes are given as human symbols even where the study used another organism, and not in the table's order.

Column: fonc-12-914032.nxml--Apigenin
Caption: top-ranked co-expressed genes (mRNA expression of 367 samples correlated with MARK4) were presented in **Table 3**  Top-ranked co-expressed genes for MARK4GSK3ABLOC1S3BICRASCAF1SIX5STRN4ZBTB45CICZNF628XRCC1CNOT3ZNF335ZNF574PAK4ARID3ACLASRPDMWDDHX34NECTIN2FIZ1CCDC97PHYHD1FBXO46REXO1DMAC2
Genes (14): ABCC1, AURKB, CAMK2B, CDK1, CDK2, CDK5, CSNK2A1, GSK3B, MAPT, PKN1, PTK2, PTPRS, SRC, SYK

Column: fonc-12-914032.nxml--Gingerol
Genes (23): ABCC1, ABL1, AURKB, CAMK2B, CDK1, CDK2, CDK5, CLK1, CSNK2A1, DYRK1A, DYRK1B, GSK3B, KIT, LIMK1, MAPT, NQO2, PDPK1, PKN1, PTK2, PTPRS, SRC, SYK, WEE1

Column: fonc-12-914032.nxml--Unnamed_4
Genes (30): ABL1, BRAF, CCNH, CCNT1, CDK1, CDK2, CDK5, CDK7, CDK9, EPHB4, FYN, GAK, GSK3A, GSK3B, HDAC5, JAK1, JAK2, KDM4B, LIMK1, MAPK1, MAPK3, MAPK9, MB, PDPK1, PRKD2, SRC, SYK, TNK2, TYK2, WEE1
